Paper: PMC11871002
Source: Rummagene, which extracts columns of genes from supplementary tables. Genes are given as human symbols even where the study used another organism, and not in the table's order.

Column: 41598_2025_Article_91401.nxml-Table_1-Gene
Genes (67): AGER, ANXA1, ATG5, ATG7, BAK1, BAX, BCAP31, CALR, CASP1, CASP8, CD4, CD47, CD8A, CD8B, CGAS, CTLA4, CXCL10, CXCR3, EIF2AK3, EIF2S1, ENTPD1, ERN1, FOXP3, FPR1, HMGB1, HSP90AA1, HSPA1A, IFNA1, IFNA10, IFNA13, IFNA14, IFNA16, IFNA17, IFNA2, IFNA21, IFNA4, IFNA5, IFNA6, IFNA7, IFNA8, IFNAR1, IFNAR2, IFNB1, IFNG, IL10, IL1B, IL1R1, IL6, LRP1, LY96, MYD88, NLRP3, NT5E, P2RX7, P2RY2, PDIA3, PIK3CA, PRF1, SNAP25, STC1, STING1, TLR2, TLR3, TLR4, TNF, VAMP1, XBP1
